Source: Rummagene, which extracts columns of genes from supplementary tables. Genes are given as human symbols even where the study used another organism, and not in the table's order.

Genes (13): PSMD1, RPS13, RPS15, RPS16, RPS17, RPS18, RPS19, RPS20, RPS21, RPS23, RPS24, RPS25, RPS5
Column: oeac009_supplementary_data.doc-0-Reference
Caption: adjudication by a third co-author when needed. The literature selection process is illustrated in **Supplementary material online, Figures S1–S5**  Click here for additional data file

Paper: PMC9242042
